Paper: PMC6581149
Gene lists read by software from the paper's tables and supplementary files (Rummagene). Names were converted to human gene symbols, whatever the organism studied; row order is not kept.

Column: jmedgenet-2018-105623supp001.docx-1-Gene
Genes (9): HOXA13, SMAD4, RUNX2, LMX1B, PBX1, BMP2, MAB21L2, PAX6, MEIS2
